Source: Rummagene, which extracts columns of genes from supplementary tables. Genes are given as human symbols even where the study used another organism, and not in the table's order.

Genes (24): ACKR1 BSG CD151 CD163 CD36 CD44 CD47 CD55 CD81 CD82 CD99 FUT4 GYPB GYPC ICAM4 ITGA1 ITGA2B ITGA5 ITGA6 KEL NECTIN1 PTPRC TFRC VCAM1
Column: main.nxml--Target_name
Caption: Fluidigm. When non-available, non-conjugated purified antibodies lacking carrier proteins were purchased from other companies (**Table 1**)  Antibodies, clones, metal isotopes tagged antibodies and companies used for flow cytometry and mass cytometry analysis. Commercially available metal isotopes tagged antibodies were purchased from Fluidigm. Other antibodies were purchased from other companies and custom-conjugated with heavy metal-preloaded maleimide-coupled MAXPAR chelating polymers by Fluidigm. Targets are termed by their cluster of differentiation (CD) and alternative names. Custom-conjugated antibodies went through an extra validation process by Fluidigm (*) (Supplemental Fig. 1)CD71CD58 (LFA-3)CD49fCD81CD41CD235abCD44CD147CD99CD55CD49eCD49bCD49dCD49aCD36CD45CD15CD98CD163CD111CD106CD49cCD51/61CD47CD82CD151CD236CD238CD242CD234EMP/MAEACD235bBIP

Paper: PMC6097872
